Source: Rummagene, which extracts columns of genes from supplementary tables. Genes are given as human symbols even where the study used another organism, and not in the table's order.

Genes (2343): AAAS, AACS, AAMP, AARS1, AARS2, AASDHPPT, AATF, ABCD1, ABCD3, ABCE1, ABCF1, ABCF2, ABCF3, ABHD10, ABHD12, ABRACL, ACAA1, ACAA2, ACACA, ACAD9, ACADSB, ACADVL, ACAT1, ACAT2, ACBD3, ACOT13, ACOT7, ACOT9, ACOX1, ACP1, ACSF2, ACSL1, ACSL3, ACSS1, ACTN1, ACTN4, ACTR1A, ACTR1B, ACTR2, ACTR3, ADA, ADAM10, ADD1, ADH5, ADH7, ADI1, ADISSP, ADK, ADNP, ADO, ADRM1, ADSL, ADSS2, AFG3L2, AGL, AGPS, AGTRAP, AHCY, AHNAK, AHSA1, AIFM1, AIMP1, AIP, AK1, AK2, AK3, AK4, AKAP12, AKR1B1, AKT1, AKT3, ALAD, ALDH16A1, ALDH18A1, ALDH1A3, ALDH1B1, ALDH3A2, ALDH7A1, ALDH9A1, ALDOC, ALG1, ALG3, ALYREF, AMPD2, ANAPC7, ANK2, ANKRD28, ANLN, ANP32A, ANP32B, ANP32E, ANXA1, ANXA11, ANXA6, ANXA7, AP1G1, AP1M1, AP1S1, AP1S2, AP2A1, AP2A2, AP2M1, AP2S1, AP3B1, AP3D1, AP3M1, AP3S1, APEH, APEX1, API5, APMAP, APOBEC3C, APOD, APOE, APOL2, APOO, APPL1, APRT, ARF4, ARF5, ARF6, ARFGAP1, ARFGEF1, ARFGEF2, ARHGAP1, ARHGAP18, ARHGEF1, ARHGEF2, ARHGEF7, ARIH2, ARL1, ARL2, ARL3, ARL6IP5, ARL8B, ARMC1, ARMC10, ARMC9, ARMCX3, ARPC1A, ARPC1B, ARPC2, ARPC3, ARPC5, ARPC5L, ARRB1, ASAH1, ASAP1, ASCC3, ASL, ASPH, ATAD1, ATAD3A, ATG3, ATG7, ATIC, ATL2, ATL3, ATM, ATOX1, ATP13A1, ATP1A1, ATP1B1, ATP1B3, ATP2A2, ATP2B4, ATP5F1B, ATP5F1C, ATP5F1D, ATP5ME, ATP5MG, ATP5MK, ATP5PB, ATP5PD, ATP5PF, ATP5PO, ATP6V0C, ATP6V0D1, ATP6V1A, ATP6V1B2, ATP6V1C1, ATP6V1E1, ATP6V1G1, ATP6V1H, ATXN10, ATXN2L, B2M, BAG2, BAG3, BANF1, BAZ1B, BCAP29, BCAP31, BCAS2, BCAT2, BCCIP, BCL2L13, BCLAF1, BCS1L, BDH2, BID, BIN1, BIRC6, BKGD, BLMH, BLVRA, BMS1, BOP1, BPNT2, BRAT1, BRCC3, BRIX1, BRK1, BROX, BST2, BTF3, BUB3, BUD31, BYSL, BZW1, BZW2, C11orf68, C12orf57, C1QBP, C8orf33, CA8, CAB39, CACYBP, CAD, CALD1, CALU, CAMK2D, CAND1, CANX, CAP1, CAPN1, CAPN2, CAPNS1, CAPRIN1, CAPZA1, CAPZA2, CAPZB, CARHSP1, CARS1, CASP6, CAT, CAVIN1, CAVIN3, CBR1, CBX3, CC2D1A, CC2D1B, CCAR1, CCAR2, CCDC47, CCDC50, CCDC51, CCDC86, CCNH, CCT3, CCT4, CCT5, CCT6A, CCT7, CCT8, CD109, CD151, CD2AP, CD44, CD59, CD81, CD9, CD99, CDC23, CDC27, CDC42, CDC42BPB, CDC5L, CDC73, CDH2, CDIPT, CDK2, CDK4, CDK5, CDK5RAP3, CDS2, CDV3, CEBPZ, CELF1, CEMIP2, CEP170, CERS2, CERT1, CFAP20, CFL2, CGGBP1, CHAF1B, CHAMP1, CHCHD3, CHD4, CHERP, CHID1, CHMP2A, CHMP2B, CHMP4B, CHORDC1, CHRAC1, CHTOP, CIAO1, CIAPIN1, CIRBP, CISD2, CIT, CKAP2, CKAP4, CKAP5, CKS1B, CKS2, CLASP1, CLCN7, CLIC1, CLIC4, CLINT1, CLPB, CLPP, CLPTM1, CLTA, CLTB, CLTC, CMAS, CMBL, CMSS1, CMTR1, CNDP2, CNN2, CNN3, CNOT1, CNOT12, CNOT9, CNP, CNPY2, COASY, COIL, COL4A2, COLGALT1, COMMD4, COMMD9, COMT, COPA, COPB1, COPB2, COPE, COPG2, COPS2, COPS3, COPS4, COPS5, COPS6, COPS7A, COPS8, COPZ1, CORO1C, COTL1, COX14, COX17, COX4I1, COX5A, COX5B, COX6B1, COX6C, COX7A2, COX7A2L, COX7C, COXFA4, CPD, CPNE1, CPNE3, CPOX, CPPED1, CPSF1, CPSF3, CPSF6, CPSF7, CPT1A, CPT2, CPVL, CRELD2, CRIP2, CRK, CRKL, CROCC, CRTAP, CRYBG1, CRYZ, CS, CSE1L, CSK, CSNK2A2, CSPG4, CSRP2, CSTB, CSTF1, CSTF2, CSTF3, CTBP1, CTBP2, CTDP1, CTNNA1, CTNNA2, CTNNB1, CTNNBL1, CTNND1, CTPS1, CTSB, CTSC, CTSL, CTSZ, CTTN, CUL1, CUL2, CUL3, CUL4A, CUL4B, CUTA, CWC22, CYB5A, CYB5R1, CYB5R3, CYC1, CYCS, CYFIP1, CYP27A1, CYP51A1, CZIB, DAB2, DAD1, DAP3, DARS1, DARS2, DAZAP1, DBI, DBN1, DCAF13, DCK, DCPH1, DCPS, DCT, DCTD, DCTN2, DCTN3, DCTN4, DCTPP1, DCUN1D1, DCXR, DDB1, DDB2, DDI2, DDOST, DDRGK1, DDX1, DDX17, DDX18, DDX21, DDX23, DDX24, DDX27, DDX39B, DDX42, DDX46, DDX52, DDX54, DDX56, DDX6, DEK, DENR, DERA, DERL1, DFFA, DHCR7, DHPS, DHRS7, DHX15, DHX16, DHX29, DHX30, DHX36, DHX38, DHX9, DIABLO, DIAPH1, DIP2B, DIS3L2, DKC1, DLAT, DLD, DLG1, DLST, DNAJA1, DNAJA2, DNAJA3, DNAJB1, DNAJB11, DNAJB2, DNAJC10, DNAJC11, DNAJC13, DNAJC2, DNAJC3, DNAJC5, DNAJC7, DNAJC8, DNAJC9, DNASE2, DNM2, DNMT1, DNPEP, DNPH1, DNTTIP2, DOCK1, DOCK7, DPAGT1, DPM1, DPP7, DPP9, DPY30, DPYSL2, DRAP1, DRG1, DRG2, DSTN, DSTYK, DTD1, DTX3L, DTYMK, DUSP23, DUSP3, DUT, DYNC1H1, DYNC1I2, DYNC1LI1, DYNC1LI2, DYNLT1, EBNA1BP2, EBP, ECE1, ECH1, ECHDC1, ECHS1, ECM1, ECPAS, EDC4, EDF1, EEA1, EEF1A2, EEF1D, EEF1G, EEF2, EFHD2, EFL1, EGFR, EHD1, EHD2, EHD4, EIF2A, EIF2AK2, EIF2B1, EIF2B2, EIF2B3, EIF2B5, EIF2S1, EIF2S2, EIF3D, EIF3F, EIF3G, EIF3K, EIF3L, EIF3M, EIF4A1, EIF4A2, EIF4A3, EIF4B, EIF4E, EIF4H, EIF5, EIF5B, EIF6, EIPR1, ELAC2, ELAVL1, ELOB, ELOVL1, ELP2, ELP3, EMC1, EMC2, EMC3, EMD, EMG1, EML2, EML4, ENAH, ENG, ENO1, ENO2, ENOPH1, ENSA, ENY2, EPB41L3, EPHA2, EPHX1, EPN1, EPRS1, EPS15, EPS15L1, EPS8, ERAP2, ERC1, ERGIC1, ERGIC3, ERH, ERLIN2, ERO1A, ERP44, ESD, ESYT2, ETF1, ETFA, ETFB, ETHE1, ETNK1, EWSR1, EXOC2, EXOC4, EXOC5, EXOSC10, EXOSC2, EXOSC3, EXOSC4, EXOSC5, EXOSC6, EXOSC7, EXOSC9, F13A1, FABP5, FADD, FAF1, FAF2, FAH, FAHD1, FAHD2A, FAM114A2, FAM120A, FAM162A, FAM3C, FAM50A, FAM91A1, FANCI, FAR1, FARP1, FARSB, FASN, FASTKD4, FAU, FBL, FBXO22, FBXO7, FDFT1, FDPS, FDXR, FEN1, FH, FHIP2A, FHL1, FHOD1, FIBP, FIP1L1, FIS1, FKBP11, FKBP15, FKBP1A, FKBP2, FKBP3, FKBP4, FKBP5, FKBP7, FKBP8, FKBP9, FLII, FLNC, FLOT1, FLOT2, FMN1, FMR1, FNDC3A, FNTA, FRG1, FSCN1, FSD1, FTSJ3, FUBP1, FUBP3, FUS, FXR1, FXR2, G3BP2, GAA, GABARAP, GADD45GIP1, GALE, GALK2, GALNT2, GANAB, GAPVD1, GART, GATAD2B, GBA1, GBE1, GBF1, GCC2, GCLC, GCLM, GCSH, GDAP1, GDF15, GDI1, GDI2, GEMIN4, GEMIN5, GET3, GFPT1, GFUS, GGA1, GGCT, GGH, GINS3, GIPC1, GIT1, GLA, GLB1, GLG1, GLO1, GLOD4, GLRX3, GM2A, GMFB, GMPPA, GMPPB, GMPS, GNA11, GNA13, GNAI2, GNAI3, GNB1, GNB2, GNB4, GNG12, GNL2, GNPDA1, GNPDA2, GNS, GOLGA2, GOLGA3, GOLGA4, GOLGB1, GOLIM4, GOLPH3, GOLT1B, GOPC, GORASP2, GOT1, GOT2, GPD1L, GPD2, GPHN, GPNMB, GPR143, GPS1, GPX1, GPX4, GRB2, GRHPR, GRN, GRPEL1, GRSF1, GSDME, GSK3B, GSN, GSPT1, GSTM3, GTF2F1, GTF2F2, GTF2I, GTF3C3, GTPBP1, GTPBP4, GYG1, GYS1, H1-0, H1-1, H1-10, H1-5, H3-7, HACD3, HACL2, HADH, HADHA, HADHB, HAGH, HARS1, HAT1, HBS1L, HCFC1, HDAC1, HDAC2, HDGF, HDGFL2, HDHD5, HDLBP, HEATR1, HEBP1, HEBP2, HECTD3, HEXA, HEXIM1, HGS, HIBADH, HIBCH, HINT1, HINT2, HK1, HK2, HM13, HMBS, HMGA1, HMGA2, HMGB2, HMGB3, HMGCL, HMGCS1, HMGN1, HMOX1, HMOX2, HNRNPA0, HNRNPA3, HNRNPAB, HNRNPC, HNRNPH1, HNRNPH2, HNRNPK, HNRNPL, HNRNPM, HNRNPR, HNRNPU, HOOK3, HP1BP3, HPDL, HPRT1, HS1BP3, HSD17B10, HSD17B11, HSD17B12, HSD17B4, HSDL2, HSP90AB1, HSPA14, HSPA4L, HSPB1, HSPBP1, HSPD1, HSPE1, HUWE1, HYOU1, HYPK, IAH1, IARS2, ICAM1, IDE, IDH2, IDH3A, IDH3B, IDH3G, IDI1, IFIT1, IFIT5, IFT25, IFT27, IGF2BP1, IGF2BP2, IGF2BP3, IGF2R, IGFBP7, IGSF8, IKBIP, IKBKG, ILF2, ILF3, ILK, IMMT, IMPA1, IMPDH2, INPP4B, INPP5F, INTS3, IPO11, IPO4, IPO5, IPO7, IPO8, IPO9, IQGAP1, IQGAP3, IRGQ, IRS2, ISG15, ISOC1, ISOC2, IST1, ISYNA1, ITCH, ITGA2, ITGA3, ITGA5, ITGA6, ITGAV, ITGB1, ITGB5, ITPA, ITPR2, ITPR3, IVD, IVNS1ABP, JAGN1, JMJD6, JPT1, JPT2, KANK2, KARS1, KCNAB2, KDM1A, KGD4, KHDRBS1, KHSRP, KIF11, KIF23, KIFBP, KIFC1, KPNA1, KPNA2, KPNA3, KPNA4, KPNB1, KRR1, KRT18, KTN1, KYAT3, L1CAM, LACTB, LACTB2, LAMB1, LAMC1, LAMP1, LAMP2, LAMTOR1, LAMTOR3, LAMTOR5, LANCL1, LANCL2, LARP1, LARP4, LARP4B, LARP7, LARS1, LAS1L, LASP1, LBR, LDHB, LEMD2, LETM1, LGALS1, LGALS3, LGALS3BP, LIG1, LIG3, LIMA1, LIMD1, LIPA, LMAN1, LMAN2, LMCD1, LMF2, LMNA, LMNB1, LMNB2, LMO7, LNPEP, LONP1, LPCAT2, LPP, LPXN, LRBA, LRP1, LRPAP1, LRPPRC, LRRC40, LRRC47, LRRC57, LRRC59, LRRFIP1, LRRFIP2, LSM1, LSM12, LSM14A, LSM2, LSM3, LSM4, LSM6, LSM8, LSS, LTA4H, LUC7L2, LUZP1, LXN, LYAR, LYPLA1, LYPLA2, LZIC, LZTFL1, LZTS1, M6PR, MACF1, MACROD1, MACROH2A1, MAD2L1, MAFF, MAGED2, MAGT1, MAIP1, MAN2A1, MAN2B1, MANF, MAP1S, MAP2K1, MAP2K2, MAP2K3, MAP4, MAPK1, MAPK14, MAPRE1, MAPRE2, MARCKS, MARCKSL1, MAT2A, MAT2B, MATR3, MAVS, MBD3, MBOAT7, MCAM, MCAT, MCCC1, MCCC2, MCFD2, MCM2, MCM4, MCM5, MCM6, MCM7, MCMBP, MCRIP1, MCTS1, MCU, MDH1, MDH2, ME1, ME2, MEAK7, MED4, MELTF, MEMO1, MESD, METAP2, METTL3, MFGE8, MFN2, MGST1, MGST3, MICAL1, MICALL1, MINPP1, MIPEP, MITF, MIX23, MKI67, MLANA, MLEC, MME, MMP14, MMS19, MMUT, MOCS2, MOSPD2, MOV10, MPI, MPST, MPZL1, MRI1, MRPL1, MRPL11, MRPL13, MRPL14, MRPL15, MRPL16, MRPL17, MRPL18, MRPL19, MRPL20, MRPL21, MRPL23, MRPL24, MRPL28, MRPL3, MRPL37, MRPL39, MRPL4, MRPL41, MRPL43, MRPL44, MRPL45, MRPL46, MRPL47, MRPL48, MRPL49, MRPL50, MRPL53, MRPL58, MRPL9, MRPS10, MRPS14, MRPS15, MRPS17, MRPS18A, MRPS18B, MRPS2, MRPS21, MRPS22, MRPS23, MRPS25, MRPS27, MRPS28, MRPS30, MRPS31, MRPS34, MRPS35, MRPS6, MRPS7, MRPS9, MRTO4, MSH2, MSH6, MSI2, MSTO1, MTA1, MTA2, MTCH2, MTDH, MTHFD1L, MTR, MTREX, MTX1, MTX2, MVP, MXRA7, MYBBP1A, MYCBP, MYDGF, MYH10, MYH14, MYH9, MYL6, MYLK, MYO18A, MYO1B, MYO1D, MYO1E, MYO5A, MYOF, NAA10, NAA15, NAA25, NAA50, NACA, NAE1, NAGA, NAGK, NANS, NAP1L1, NAP1L4, NAPA, NAPG, NAPRT, NARS1, NARS2, NAT10, NCAPD2, NCAPG, NCAPH, NCBP1, NCDN, NCEH1, NCKAP1, NCKIPSD, NCLN, NCSTN, NDE1, NDRG1, NDUFA10, NDUFA11, NDUFA12, NDUFA13, NDUFA5, NDUFA6, NDUFA7, NDUFA8, NDUFA9, NDUFAB1, NDUFAF2, NDUFAF4, NDUFB1, NDUFB10, NDUFB11, NDUFB3, NDUFB4, NDUFB9, NDUFS1, NDUFS2, NDUFS4, NDUFS5, NDUFS6, NDUFS7, NDUFS8, NDUFV1, NDUFV2, NECAP2, NEDD4L, NEDD8, NEK7, NELFB, NES, NEU1, NFIC, NFKB2, NFS1, NFU1, NHERF1, NHLRC2, NIBAN2, NIF3L1, NIFK, NIP7, NIT1, NIT2, NLE1, NLN, NMD3, NME1, NMT1, NNT, NOC2L, NOC3L, NOC4L, NOL11, NOL3, NOL6, NOLC1, NONO, NOP16, NOP2, NOP56, NOP58, NOP9, NOSIP, NPC1, NPC2, NPEPPS, NPLOC4, NPM1, NPM3, NQO1, NRBP1, NRM, NSDHL, NSF, NSUN2, NT5C2, NT5DC1, NT5DC2, NT5DC3, NT5E, NUCB1, NUCKS1, NUCLEOLIN, NUDC, NUDCD1, NUDCD2, NUDT1, NUDT2, NUDT21, NUDT5, NUFIP2, NUMA1, NUP107, NUP133, NUP153, NUP155, NUP160, NUP188, NUP205, NUP210, NUP35, NUP37, NUP43, NUP50, NUP54, NUP58, NUP62, NUP85, NUP88, NUP93, NUP98, NUTF2, NXF1, OAT, OCIAD1, OGA, OGDH, OGFR, OGT, OLA1, OPA1, OPTN, OSBP, OSTF1, OTUB1, OTUD6B, OXA1L, OXCT1, OXSR1, P2RX7, P4HA1, P4HA2, P4HB, PA2G4, PABPC4, PABPN1, PACSIN2, PACSIN3, PAFAH1B1, PAFAH1B3, PAGE5, PAICS, PAIP1, PAK1IP1, PAK2, PALLD, PANK4, PAPSS1, PAPSS2, PARK7, PARN, PARP1, PARP9, PARVA, PATL1, PBDC1, PBK, PC, PCBP1, PCK2, PCMT1, PCNA, PCNP, PCYOX1, PCYT1A, PCYT2, PDAP1, PDCD10, PDCD11, PDCD4, PDCD5, PDCD6, PDCD6IP, PDCL3, PDE12, PDE6D, PDHB, PDHX, PDIA5, PDIA6, PDLIM4, PDLIM5, PDLIM7, PDS5A, PDS5B, PDXDC1, PEA15, PEF1, PELO, PELP1, PEPD, PES1, PEX11B, PEX14, PFAS, PFDN1, PFDN2, PFDN4, PFDN5, PFKFB2, PFKL, PFKM, PFKP, PFN1, PFN2, PGAM1, PGAM5, PGD, PGM1, PGM2, PGM3, PGP, PGRMC1, PGRMC2, PHB2, PHF5A, PHF6, PI4K2A, PICALM, PIGS, PIGT, PIK3C2A, PIK3R4, PIN1, PIP4K2A, PIP4K2C, PIR, PITHD1, PITPNB, PITRM1, PKN2, PLA2G4A, PLAA, PLBD2, PLCG1, PLD3, PLIN3, PLOD1, PLOD2, PLOD3, PLRG1, PLS3, PMEL, PML, PMM2, PMPCA, PMVK, PNN, PNO1, PNPT1, POFUT1, POGLUT3, POGZ, POLD1, POLD2, POLDIP2, POLDIP3, POLE3, POLR1A, POLR1C, POLR1E, POLR2A, POLR2B, POLR2C, POLR2E, POLR2G, POLR2H, PON2, POP1, POR, PPA2, PPAT, PPCS, PPFIA1, PPFIBP1, PPID, PPIF, PPIH, PPIL1, PPIL3, PPIL4, PPM1F, PPM1G, PPME1, PPP1CA, PPP1CC, PPP1R12A, PPP1R7, PPP2CB, PPP2R1A, PPP2R2A, PPP2R5C, PPP2R5D, PPP2R5E, PPP3CA, PPP5C, PPP6C, PPT1, PQBP1, PRAF2, PRCP, PRDX1, PRDX3, PREB, PREP, PREPL, PRIM1, PRIM2, PRKAA1, PRKAG1, PRKAR2A, PRKCD, PRKCSH, PRKDC, PRKRA, PRMT3, PRMT5, PROCR, PRORP, PRP4K, PRPF19, PRPF3, PRPF31, PRPF38B, PRPF4, PRPF40A, PRPF6, PRPF8, PRPS1, PRPS2, PRPSAP1, PRPSAP2, PRRC1, PRRC2C, PRXL2A, PSAP, PSAT1, PSIP1, PSMA2, PSMA3, PSMA4, PSMA5, PSMA6, PSMB1, PSMB2, PSMB3, PSMB4, PSMB5, PSMB6, PSMB7, PSMC1, PSMC2, PSMC3, PSMC4, PSMC5, PSMD1, PSMD10, PSMD11, PSMD12, PSMD14, PSMD2, PSMD3, PSMD4, PSMD5, PSMD6, PSMD7, PSMD8, PSMD9, PSME2, PSMF1, PSMG1, PSMG2, PSPC1, PSPH, PTBP1, PTCD3, PTDSS1, PTGES2, PTGES3, PTGR1, PTK7, PTMS, PTPA, PTPN1, PTPN11, PTPN23, PTRH2, PTRHD1, PUM3, PURA, PURB, PUS1, PUS7, PVR, PWP1, PXN, PYCARD, PYCR1, PYGB, PYGL, PYM1, QDPR, QKI, QNG1, QSOX2, QTRT2, RAB10, RAB13, RAB14, RAB18, RAB1A, RAB1B, RAB21, RAB23, RAB27A, RAB32, RAB34, RAB35, RAB38, RAB3GAP1, RAB3GAP2, RAB5B, RAB5C, RAB6A, RAB7A, RAB8A, RAB8B, RAB9A, RABEP1, RABEP2, RABGAP1, RABGGTA, RABL6, RACK1, RAD21, RAD23A, RAD23B, RAD50, RAE1, RAI14, RALA, RALB, RAN, RANBP1, RANBP2, RANBP3, RANGAP1, RAP1A, RAP1B, RAP1GDS1, RAP2B, RARS1, RAVER1, RB1, RBBP4, RBBP7, RBM10, RBM14, RBM17, RBM19, RBM22, RBM25, RBM28, RBM3, RBM34, RBMX, RBMXL1, RCC1, RCC2, RCL1, RCN2, RCN3, RDH11, RDH13, RDH14, RDX, RECQL, REEP5, RELA, RELCH, RENBP, RER1, RETSAT, REXO2, RFC2, RFC3, RFC4, RFC5, RFT1, RGS10, RHEB, RHOA, RHOT2, RIC8A, RIF1, RIOX2, RMDN1, RNF20, RNF213, RNF40, RNH1, RNMT, RNPEP, RNPS1, RO60, ROCK2, ROMO1, RPA1, RPA2, RPA3, RPE, RPF2, RPL10, RPL10A, RPL11, RPL12, RPL13, RPL15, RPL17, RPL18, RPL18A, RPL19, RPL21, RPL22, RPL22L1, RPL23, RPL23A, RPL24, RPL26, RPL26L1, RPL27, RPL28, RPL29, RPL3, RPL30, RPL31, RPL32, RPL34, RPL35, RPL35A, RPL36, RPL37A, RPL38, RPL4, RPL5, RPL6, RPL7, RPL7A, RPL7L1, RPL8, RPLP1, RPLP2, RPN1, RPN2, RPP30, RPRD1B, RPRD2, RPS11, RPS12, RPS13, RPS14, RPS15, RPS15A, RPS16, RPS17, RPS18, RPS19, RPS2, RPS20, RPS21, RPS23, RPS24, RPS25, RPS27, RPS28, RPS29, RPS3, RPS3A, RPS4X, RPS5, RPS6, RPS6KA1, RPS6KA3, RPS6KA5, RPS7, RPS8, RPS9, RRAS, RRAS2, RRBP1, RRM1, RRM2, RRP1, RRP12, RRP15, RRP1B, RRP7A, RRP8, RRP9, RRS1, RSL1D1, RSU1, RTCA, RTCB, RTF2, RTN2, RTN3, RTRAF, RUVBL1, RUVBL2, S100A1, S100A10, S100A13, S100A4, S100A6, S100B, SACK1H, SACM1L, SAE1, SAFB, SAMHD1, SAMM50, SAP18, SARS2, SART1, SART3, SBDS, SCAMP2, SCAMP3, SCARB1, SCARB2, SCCPDH, SCD, SCFD1, SCO2, SCOC, SCP2, SCRIB, SCRN1, SDCBP, SDF4, SDHA, SDHB, SDHC, SDHD, SEC13, SEC22B, SEC23B, SEC23IP, SEC24A, SEC24C, SEC24D, SEC61B, SEC63, SEH1L, SEL1L, SELENOF, SELENOH, SELENOO, SEPHS1, SERBP1, SERPINB6, SERPINE2, SERPINH1, SETD3, SF1, SF3A1, SF3A2, SF3A3, SF3B1, SF3B2, SF3B3, SF3B5, SF3B6, SFPQ, SFXN1, SFXN3, SGTA, SH3BP4, SH3GL1, SH3GLB1, SH3PXD2B, SHMT1, SHPK, SHTN1, SIL1, SIN3A, SKIC3, SKIC8, SKP1, SLC12A2, SLC16A3, SLC16A6, SLC1A4, SLC25A1, SLC25A11, SLC25A12, SLC25A13, SLC25A20, SLC25A24, SLC25A3, SLC25A4, SLC25A5, SLC25A6, SLC27A1, SLC27A3, SLC2A1, SLC30A7, SLC33A1, SLC35A4, SLC35B2, SLC38A2, SLC39A7, SLC3A2, SLC44A1, SLC4A7, SLC75A1, SLC7A1, SLC7A5, SLFN5, SLIRP, SLK, SMARCA4, SMARCA5, SMARCC1, SMARCC2, SMARCE1, SMC1A, SMC3, SMC4, SMCHD1, SMS, SMU1, SNAP23, SNAP29, SND1, SNF8, SNRNP200, SNRPA, SNRPA1, SNRPB2, SNRPC, SNRPD1, SNRPD2, SNRPD3, SNRPF, SNTB2, SNW1, SNX1, SNX12, SNX18, SNX2, SNX27, SNX3, SNX30, SNX4, SNX5, SNX6, SNX8, SNX9, SOAT1, SOD2, SON, SORD, SORT1, SOX10, SP100, SPAG9, SPARC, SPART, SPCS1, SPCS2, SPCS3, SPR, SPRYD4, SPTAN1, SPTBN1, SPTLC1, SQSTM1, SRA1, SRI, SRM, SRP14, SRP19, SRP54, SRP68, SRPK2, SRPRB, SRRM1, SRRT, SRSF1, SRSF6, SRSF7, SRSF9, SRXN1, SSB, SSBP1, SSR1, SSR4, SSRP1, STAM, STAMBP, STAT1, STAT3, STAT6, STAU1, STIM1, STK10, STK24, STMN1, STOM, STOML2, STRAP, STT3A, STT3B, STUB1, STX12, STX7, STX8, STXBP2, SUCLG1, SUCLG2, SUGT1, SUMO1, SUPT16H, SUPT5H, SURF4, SUZ12, SVIL, SWAP70, SYAP1, SYNE1, SYNE2, SYNGR2, SYNM, TAF15, TAGLN2, TALDO1, TAP1, TAPBP, TARBP2, TARS2, TATDN1, TBC1D13, TBC1D15, TBC1D23, TBC1D5, TBCA, TBCB, TBCD, TBCE, TBL1XR1, TBL2, TBL3, TCEA1, TCERG1, TCIRG1, TCOF1, TCP1, TDRD7, TECR, TELO2, TES, TEX10, TFAM, TFB2M, TFCP2, TGOLN2, THEM4, THEM6, THOC2, THOC3, THOC6, THOP1, THRAP3, THUMPD3, TIAL1, TIGAR, TIMCC, TIMM10, TIMM13, TIMM44, TIMM50, TIMM8B, TIMM9, TIMMDC1, TIPRL, TJP1, TJP2, TK1, TLN1, TM9SF2, TM9SF4, TMCO1, TMED1, TMED10, TMED3, TMED4, TMED5, TMED9, TMEM109, TMEM14C, TMEM165, TMEM167A, TMEM214, TMEM263, TMEM43, TMEM70, TMEM97, TMPO, TMTC3, TMX2, TMX3, TMX4, TNPO1, TNPO2, TNPO3, TNS3, TOLLIP, TOM1, TOMM34, TOMM40, TOMM5, TOMM70, TOP1, TOP2A, TOP2B, TOR1AIP2, TP53BP1, TP53I3, TPD52L2, TPM1, TPMT, TPP1, TPP2, TPR, TRAM1, TRAPPC3, TRIM2, TRIM28, TRIM32, TRIM33, TRIM47, TRIO, TRIOBP, TRIP10, TRIP12, TRIP13, TRIP6, TRMT1, TRMT10C, TRMT2A, TRMT5, TRMT6, TRNT1, TRPV2, TSFM, TSLIG3A, TSLIG3B, TSN, TSR1, TTC1, TTLL12, TUBB3, TUBB4A, TUBB6, TUBB8, TUBGCP2, TUBGCP3, TUFM, TWF1, TWF2, TXLNA, TXN, TXN2, TXNDC12, TXNDC17, TXNDC9, TXNRD1, TYMS, TYRP1, U2AF2, U2SURP, UACA, UAP1, UBA2, UBA5, UBAP2L, UBE2A, UBE2C, UBE2H, UBE2I, UBE2J1, UBE2L3, UBE2L6, UBE2M, UBE2O, UBE2R2, UBE2S, UBE2T, UBE2Z, UBL5, UBLCP1, UBQLN1, UBQLN2, UBR4, UBR7, UBTF, UBXN7, UCHL3, UCHL5, UFC1, UFL1, UFM1, UFSP2, UGDH, UGGT1, UHRF1, UMPS, UNC45A, UPF1, UPP1, UQCC2, UQCR10, UQCRB, UQCRC1, UQCRC2, UQCRH, UQCRQ, URM1, UROD, USP10, USP14, USP24, USP39, USP48, USP5, USP7, USP9X, UTP14A, UTP15, UTP18, UTP20, UTP4, UTRN, VAPA, VAPB, VARS1, VASP, VAT1, VBP1, VDAC1, VDAC2, VDAC3, VKORC1, VKORC1L1, VPS18, VPS25, VPS26A, VPS28, VPS37B, VPS45, VPS4B, VPS51, VRK1, VTA1, WARS1, WASF2, WASHC3, WASHC4, WASHC5, WBP11, WBP2, WDFY1, WDR12, WDR18, WDR26, WDR3, WDR33, WDR36, WDR43, WDR5, WDR75, WDR77, WDR82, WFS1, WLS, WTAP, XPNPEP1, XPO1, XPO4, XPO5, XPO7, XPOT, XRCC5, XRCC6, XRN2, YAP1, YARS1, YARS2, YBX1, YBX3, YIPF5, YKT6, YTHDF2, YWHAB, YWHAG, YWHAH, YWHAQ, YWHAZ, ZC3H11A, ZC3H15, ZC3HAV1, ZC3HAV1L, ZFR, ZFYVE16, ZMPSTE24, ZNF207, ZNF326, ZNF622, ZPR1, ZRANB2, ZW10, ZYG11B, ZYX
Column: 12943_2019_1088_MOESM9_ESM.csv--Alias
Caption: Additional file 9: Table S4. List of protein expression of genes in ocular melanoma cells and normal cells according to the Label-free MS

Paper: PMC6854757 (part 2 of 2)
